Paper: PMC6338767
Source: Rummagene, which extracts columns of genes from supplementary tables. Genes are given as human symbols even where the study used another organism, and not in the table's order.

Column: 41598_2018_36059_MOESM2_ESM.xls-Table_S10-Table_S10_Gene_annotations_of_Network-4_of_2-day_ethanol_altered_IPA_network4_from2DBE_D2_control_analysis
Caption: Data set 3–14 on separate sheets
Genes (26): KCNAB1, SYT1, DSCAM, DCC, STMN4, SLC1A2, MAST1, GFAP, KCNC3, PLCB1, ELAVL3, NAPB, SNAP25, CADPS, ELAVL4, LMTK1, TUBB4A, HNF4A, ATP1A3, CDK5R1, TUBB3, CACNA1B, CRYBG1, JPH3, APBA2, DCX
